Paper: PMC13600764
Source: Rummagene, which extracts columns of genes from supplementary tables. Genes are given as human symbols even where the study used another organism, and not in the table's order.

Column: v1.xml-Table_1-Gene
Genes (9): MARCHF5, MARCHF10, MARCHF6, MARCHF7, MARCHF3, MARCHF1, MARCHF8, MARCHF9, MARCHF2
